Paper: PMC13731338
Source: Rummagene, which extracts columns of genes from supplementary tables. Genes are given as human symbols even where the study used another organism, and not in the table's order.

Column: DataSheet1.docx-1-Gene
Genes (27): DDX23, GBP2, GTF3C4, HECW2, LBR, NAT10, PPM1G, PRM1, PRPF38A, PRPF8, RBM4, SAFB, SAFB2, SERPINB10, SF3A3, SIRT7, SNRNP70, SRSF1, SRSF2, SRSF3, SRSF4, SRSF5, SRSF6, SRSF7, SRSF9, TARDBP, ZRSR2
